Paper: PMC8260873
Source: Rummagene, which extracts columns of genes from supplementary tables. Genes are given as human symbols even where the study used another organism, and not in the table's order.

Column: mmc5.xlsx-Hoja1-Supporting_File_S4_Recombinant_cMyBP-C_WT_domains
Caption: Files S4
Genes (8): C2 C12orf57 C9 C3 C7 C6 C4A C5
